Gene lists read by software from the paper's tables and supplementary files (Rummagene). Names were converted to human gene symbols, whatever the organism studied; row order is not kept.

Genes (35): KRT5 GCLM FOXA1 RPAP1 ICAM1 SOX2 MITF KIFC2 EBI3 GSR GCLC SALL4 TRAF2 GATA3 IL15RA BICDL1 PLOD2 GAD2 QARS1 EOGT TRAF6 ANPEP CBS FZD9 KIR3DL1 CDK1 GLS EMX1 PSAT1 GGT7 PRDX1 TFCP2L1 BDNF RPL9 PPP2R5A
Column: mmc9.xlsx-Table_S6C-Unnamed_1
Caption: of the chromogen (3,3′-diaminobenzidine, DAB) was separately quantified for each compartment (Figure 3A and **Table S6**)  Table S6. Digital pathology for analysis of spatial protein expression, related to Figure 3(A) Digital pathology analysis of putative biomarkers in the tumor compartment. The expression levels of each protein in the tumorous epithelial cells based on computational image analysis of IHC staining of the TMA in the AMC cohorts (n = 63). Mean results of three TMA cores from each patient were obtained for the expression level of each protein. The pathological response of each patient in the discovery and validation cohorts was depicted as “0” (nonresponse) or “1” (response). ∗This column indicates the case number of patients used in RNA-sequencing analysis of the AMC cohort, which was deposited into the NCBI Gene Expression Omnibus (GSE212810). ∗∗The following clinical annotations are presented with expression results: gender (0, female; 1, male), TURBT organ (1, UB; 5, combination/multiple organs in the urinary tract; 6, prostatic urethra), tumor size (1, <3 cm; 2, ≥3 cm), multiplicity (1, single; 2, multiple), resection completeness (1, complete TURBT; 2, residual tumor after TURBT), clinical T stage (cT), 2004 WHO/ISUP grade (2, low; 3, high grade, including urothelial carcinoma in situ), carcinoma in situ (CIS; 0, absence; 1, presence), lymphovascular invasion (LVI; 0, absence; 1, presence), NAC regimen (1, GP; 2, GCb; 3, DDMVAC), NAC cycles, procedure after NAC (3, radical cystectomy/nephrectomy/ureterectomy; 4, partial cystectomy), ypT stage after NAC (0, noninvasive or CIS; 1, subepithelial connective tissue invasion; 2, muscularis propria invasion; 3, perivesical fat invasion; 4, other organ involvement such as direct invasion to prostate, perirenal adipose tissue, and mesentery; 777, no residual tumor), lymph node metastasis in curative surgery specimens after NAC (0, absence; 1, presence; 999, not determined), follow-up period (month), progression (0, absence; 1, presence), progression-free survival (month), death (0, alive; 1, dead). (B) Digital pathology analysis of putative biomarkers in the stromal compartment. Expression level of each protein in the stroma based on computational image analysis of IHC staining of the TMA in the AMC cohort (n = 63). Expression results are presented with clinical annotations. (C) Univariate analysis of expression of the 41 proteins at the tumor and stromal compartments

Genes (45): RPL9 SALL4 EMX1 GSR PPP2R5A PSAT1 SIRT6 PLOD2 CBS GAD2 CDK1 IL15RA ANPEP GPX4 ICAM1 ITGAX RPAP1 QARS1 CD44 TRAF2 GPX1 EBI3 GPX2 BDNF PRDX1 BICDL1 TRAF6 GCLM KRT14 HS3ST6 KIFC2 GCLC FZD9 SOX2 GATA3 GLS FOXA1 MITF KRT5 EOGT TFCP2L1 KIR3DL1 CTNNB1 CD247 GGT7
Column: mmc3.xlsx-Figure_2B-Sourece_data_Related_to_Figure_2B
Caption: Student’s t test. The exact p values and numbers of replicates are specified in **Data S2**  Data S2. Source datasets; related to all main and supplemental figuresThe source datasets are related to: (1) all quantifications of raw data and statistical analyses, including the tests used, sample size, and exact p value; (2) details of the statistical values and significant genes for biological processes, pathway maps, and gene network in MetaCore analysis; and (3) details of gene sets with the corresponding genes in GSEA. Related figures are labeled with the names of their corresponding worksheets

Genes (6): EMX1 ICAM1 GSR FZD9 BDNF TRAF6
Column: mmc3.xlsx-Figure_3F-Sourece_data_Related_to_Figure_3F

Genes (49): DRC11 NADSYN1 MLPH GBX2 RAB3IP RAB17 LRRFIP1 KIN PRLH KRTAP5-9 CPM GATA3 FGF19 AGAP1 CCT2 FADD CDKN2A LRRC10 BEST3 RBM44 KRTAP5-11 SH3BP4 COPS8 SFMBT2 LYZ ARL4C ASB18 KRTAP5-10 CTTN PPFIA1 CPSF6 ITIH2 ANO1 DEFB108B KRTAP5-8 FGF3 YEATS4 MDM2 DHCR7 KRTAP5-7 ITIH5 COL6A3 CCND1 FGF4 SLC35E3 SHANK2 RAMP1 TAF3 FRS2
Column: mmc3.xlsx-Figure_S1D-Unnamed_5; mmc3.xlsx-Figure_S2B-Unnamed_37

Genes (230): IFT54 NEU2 IDO2 ASB18 TIMP4 SETDB2 AGA TSPAN8 PTPRB PSMD1 HJURP ATG4B SERPINE3 PRLH BEST3 SPP2 TBC1D15 FAABTP TRHDE UGT1A1 RBM44 AQP12B OR6B2 AGAP1 ARL11 ADAM9 HCK DLEU7 KCNRG THAP4 FGF3 PABPC1 SYN2 TRIP12 TRPM8 LGR5 PER2 IDO1 UBE2F TWIST2 UGT1A3 KIF3B UGT1A4 ANO1 B3GNT7 TIGD1 CHRND RNPEPL1 PPARG SPATA4 PASK NGEF INPP5D STK25 HTR2B KCNMB4 ALPI RCBTB1 TM9SF4 TRIM13 HDAC4 FBXO36 RB1 LETM2 FNDC3A CAPN10 GLIS2 GPRIN3 SLC16A14 SP110 KIF1A PTMA MLNR NUCLEOLIN KCNJ13 D2HGDH SHANK2 RAMP1 NMUR1 CYSLTR2 ITM2C KRTAP5-8 ILKAP HES6 NEU4 GBX2 GPM6A ALPP POFUT1 SAG NADSYN1 NMRAL1 ANKMY1 ESPNL FGFR1 FAM124A TFAP4 SCLY CCND1 KLHL30 HDLBP ADAM32 CTTN DRC11 CCT2 FGF19 LRRC10 DGKD ECEL1 FGF4 PAM16 SNED1 AQP12A ANO7 UGT1A8 MLPH UGT1A7 DNAJA3 GAL3ST2 TACC1 ASB5 TM2D2 EIF4E2 FARP2 THAP2 CDADC1 GPR35 TRAP1 ARMC9 SPATA3 VEGFC KRTAP5-7 YWHAZ PRSS56 UGT1A10 DHCR7 PDE6D CAB39L TACC3 FADD ITM2B SIRPB1 COPS8 LYZ RNASEH2B SP140 DEFB108B ATG16L1 BNIP3 RCBTB2 BOK UGT1A6 ADAM18 KPNA3 FRS2 LPAR6 RAB3IP SP140L INTS6 PTPRR SPCS3 UGT1A5 ARL4C YEATS4 OTOS CDKN2B COL6A3 C2orf72 CDKN2A AGXT VASN GIGYF2 RAB17 CORO7-PAM16 PHF11 SOX4 DMRTA1 WDR17 TPH2 NDUFA10 DHRS12 UGT1A9 PPFIA1 NEIL3 CPSF6 CORO7 PPP2R2D ING5 DUSP28 DTYMK RAB21 TCERG1L MMRN1 ASB1 COPS7B NPPC PDCD1 CREBBP KRTAP5-10 KRTAP5-11 CHRNG DIS3L2 SLX4 SP100 SPRYD7 OR6B3 GPC1 SH3BP4 WDFY2 KRTAP5-9 PLAGL2 DNASE1 PDE4D ZFC3H1 ADCY9 SRL HTRA4 TMEM129 SNCA ADAM2 CAB39 SIRPD EBPL CNOT2 GPR55 PPP1R7 PLEKHA2 USP40 EFHD1 LRRFIP1
Column: mmc3.xlsx-Figure_S1D-Unnamed_7; mmc3.xlsx-Figure_S2B-Unnamed_31

Genes (22): CRTAC1 FOXA1 CYP4F8 HS6ST3 FGFR3 CTSE SLC14A1 TRIM31 HSD17B2 CHD2 CLCA4 UGT1A1 MUC2 TFF1 BTBD16 LGALS4 REG4 ATOH8 CYP3A5 PACRG FAM3D ERN2
Column: mmc3.xlsx-Figure_S1D-Unnamed_9; mmc3.xlsx-Figure_S2B-Unnamed_41

Genes (16): XBP1 KRT18 CD24 KRT8 KRT20 ERBB3 FABP4 GATA3 KRT19 FOXA1 GPX2 ERBB2 KRT7 PPARG CYP2J2 FGFR3
Column: mmc3.xlsx-Figure_S1D-Unnamed_11; mmc3.xlsx-Figure_S2B-Unnamed_39

Genes (699): POU5F1B HCFC1R1 LRRC70 ADAMTS4 CPM SLC19A3 IFNA5 ROBO2 KIAA0930 FADD ZSWIM6 ZBED4 UBE2F DEK TMEM147 CLDN22 SLC7A9 SPHKAP CHRNG IPO11 SOCS6 PID1 PSENEN RGS9BP GLIS2 DRC11 KIF1A MMP10 ENPP6 PANX2 CADM2 ADRB3 TRABD SPAG11B TNFRSF12A ARHGAP42 TFG OR6B3 P2RY2 ARL4C SLC9A1 ID4 NDUFS2 CHKB PSPH IFNA8 CLDN9 USP40 DEFB106A EIF4E3 GSDMC THAP4 HTR1F TPMT LSM14A TIGD7 WASF2 EPHA3 AQP12A AGAP1 PGR IL32 OR5K4 CAB39 BRD1 FCER1G BOK CSMD1 HMGN2 VSTM2A FLYWCH2 FILIP1L OR5H2 FFAR3 CD52 TTC38 MYC NEU2 TMEM123 PRR5 CNTN5 HMOX2 SEC61G UGT1A9 PDE6D MRGPRF ZNF680 NYAP2 DEFB104A ING2 PTGR3 SPOPL CORO7-PAM16 GPN2 CLDND1 MAPK8IP2 SPP2 UFC1 ERLIN2 WDFY1 SBNO2 OPN4 CHMP2B CERK KCNJ13 RWDD4 NMUR1 KIF2A PDE4D COX6B1 FOXP1 NSUN3 GPR15 ZNF736 HSBP1L1 EPHA6 GBE1 GMPR CDKN2B SFMBT2 ARAP1 PAPSS2 KIN TDRD12 CD48 NETO1 TRPC6 NFKBID KLLN IFNA21 SPAG11A NFATC1 NUP153 MMP27 P2RY6 UBA3 TBC1D22A ZSCAN10 TUBGCP6 GREP1 ADAM18 UBXN11 USP21 ADM2 PPARG PTGER3 OR5H6 SUMF2 UGT1A6 SLX4 MOV10L1 GAL3ST2 ZNF205 NPPC DEFA4 C16orf90 RIBC2 D2HGDH DEFB104B HTR2B TYROBP OR1F1 ARHGAP8 GPATCH1 CEP85 CREBBP ASB1 FBXO15 PER2 IFT38 PTEN CPOX SERPINE2 KLHDC9 UGT1A1 PKDREJ DEFA3 ZNF727 PAM16 DEPDC1B ARL6 SCO2 ARHGEF10 MBP PASK PDCD2L PROK2 CIMAP1B IFNA17 PAQR4 FXYD5 TRNP1 ST3GAL6 NXPH2 NPHS1 PDCD1 DEFB1 FARP2 CYB5A FAM168A LGI4 CNDP2 LMF2 SCGB2B2 LRFN3 HAUS5 NUDT19 MLLT3 SH3BP4 TPCN2 NDUFA10 KBTBD11 IFNA13 IFNB1 TM4SF20 SDHC ZNF107 BIRC2 ATXN10 TMEM45A TRAP1 OR5K1 TBC1D23 RHBDD1 MAPK11 CNDP1 EFHD1 IFNA16 GRAMD1A UGT1A3 RAMP1 RNPEPL1 MAPK12 C3orf38 LNP1 CHCHD2 DTYMK GPX4 HNMT FGF19 DEFB107A ZNF236 NIT1 OTOS SP140L LRP1B GPR27 FAM124B LRTOMT DNER FRG2C ARHGAP30 CCND1 DOCK10 EBLN2 ZNF200 ZRANB2 SIRAL2 MRPL44 OR5H1 RYBP OR5H15 CDKN2A DHCR7 INPPL1 UGT1A10 IFNA6 PPFIA1 ZNF599 ARL13B ATG16L2 CORO7 CD244 HPN LRIG1 CRELD2 CTTN ACSL3 ZNF507 ASAP1 NLRC3 FOLR1 ZNF302 OR5K2 SHANK2 PRSS41 AQP12B VOPP1 GAPDHS SMC1B RNF144B ALPI ELOVL7 ZNF713 FCHSD2 ATAD1 RABL2B FFAR1 FAM25A ZNF654 ZNF407 NUCLEOLIN OR2C1 MAGI1 NR1I3 SOX4 PRODH2 NEU4 ANO7 PHOX2A TIMM21 RBM42 LRP3 GOT1L1 UBA2 KIF13A LIN28A MYOM2 CCT6A EIF4EBP1 RAB17 HJURP DMKN CNN2 IFNA4 SLC16A14 DEFB103A BRF2 RHPN2 SRL NADSYN1 FGF3 ATP9B PDE2A CNTN3 PPP1R7 IFNA14 DCBLD2 DHDDS COL4A4 CDKN2AIP FGF4 ROBO1 POLR2E B4GALT3 FHIT PDZRN3 RPS6KA1 CD164L2 ARMC9 ITLN2 ITM2C LSM1 DDHD2 GATA3 COPS8 STAR TMEM222 VASN DGKD USF2 LRRFIP1 TRAPPC11 WNT7B MAG CTDP1 F11R FBLN1 ZNF792 ITIH5 C18orf63 RNF180 MRGPRD NR0B2 HDAC4 PHF21B IFNA1 KLHL30 SH3BGRL3 GPR3 GBX2 MMP8 IGFLR1 INPP5D ZNF213 MYEOV CUL3 ZNF593 PRLH ZNF705G PSMD1 FXYD1 ZNF597 XKR5 ARL6IP5 APLP1 PAX3 HCST PDCD5 IFNA7 TIGD1 RNF121 OR5H14 KLHL9 MEFV ZNF516 OR5AC2 ZBTB32 PPARA FAM110D ATG4B SYTL1 DPY19L3 NAA60 UGT1A5 EIF4E2 MKRN2 SNCG HTR1A LAMTOR1 DEFB107B WTIP ZNF735 MTAP COPS7B ITLN1 SCG2 SP110 IFNE ZNF716 MITF GPATCH3 MMP1 GPI FOLR2 OR6B2 DUSP28 HDLBP MDM2 OR5K3 UPK3A MAP3K6 CD226 ATP4A TYMP ZNF536 GPC1 SNED1 KRTAP5-10 PFDN2 ACR BMPR1A KIRREL2 URI1 AP1S3 EPHA4 SLAMF7 UGT1A4 KDM1B CCL20 ABI3BP FXYD3 FCN3 GIGYF2 PPOX CD22 DEDD IFNW1 USF1 WWC2 RBM44 LY9 SHQ1 ESPNL E2F3 GALR1 GLUD1 NUP50 POU1F1 FOLR3 PIM3 ANGPT2 SLC35E3 ZNF679 UGT1A7 MMRN2 OR56B1 KCNG2 TSEN2 ZNF717 DEFB108B NIT2 ZNF703 ATG16L1 PRSS21 DIMT1 BAG4 APOA2 RAF1 ASH2L PROS1 DEFB106B SGPP2 NDUFAF2 TRPM8 GXYLT2 CLDN24 STK25 HAMP KRTAP5-9 ZNF181 MOGAT1 LMOD3 PRSS22 NCAPH2 ILKAP BIRC3 MBOAT1 TMEM40 STARD10 ZNF683 ETV2 TMF1 WDR88 AGPAT5 KREMEN2 ALG12 ZNF75A TRMU PCP4L1 LIN37 KRTAP5-11 FBXO36 TXNL4A TOMM40L CHST8 NMRAL1 LANCL2 TSTD1 SP100 PPP6R2 NUP107 DEFB105B AGXT POM121L12 KCNU1 ITIH2 YAP1 PPP4R2 RBFA HDAC10 SPATA3 SCN1B PTMA MFF MCPH1 TFAP4 FAM8A1 ZNF174 CLN8 TSHZ3 THOC6 LSR DNASE1 SP140 ANGPTL5 PHKG1 AGFG1 CBLN2 CAND2 DEFA6 KRTDAP COL4A3 MLPH RAB11FIP1 LDB3 ING5 RTTN PIGV ALPP EGFR SUCLG2 SYCE3 DEFB103B LPAR6 NGEF CHRND CNKSR1 RELT IL18BP ATXN1 PRSS56 ANKMY1 MMP25 CLPB ABCA7 COL8A1 GPR35 SLC7A10 SCLY ANO1 FRMD4B TWIST2 MMP20 CEP89 CELSR1 CAPN10 IL17REL ARHGAP33 DIS3L2 TAF3 UPK1A CLDN6 DNAJA3 MPZ NEGR1 RBM24 SBSN PEPD KRTAP5-8 DCTD PRR5-ARHGAP8 PLXNB2 SFN TRIP12 ZNF479 VGLL3 KCTD15 GRAMD4 IFNA10 SAG ADNP2 CDKAL1 CEBPG SALL3 GPR55 KBTBD8 FFAR2 WDTC1 SBF1 CAP2 SLC25A26 KCNE4 CEBPA B3GNT7 ZNF263 GTSE1 CGGBP1 C2orf72 ASB18 U2AF1L4 HSPB6 TSHZ1 IRS1 ZDHHC18 DEFA1 KRTAP5-7 DEFA1B COL6A3 ERCC8 STOX2 FARSB FAM187B CLDN23 ZNF30 KLHDC7B MMP7 ARSA DEFB4B CATSPER4 DOK6 DEFA5 PRSS33 ARID1A SHANK3 MIOX FLYWCH1 ADCY9 IFT54 NUDC ARHGEF17 HES6 ANKRD27 DEFB105A GABRR3 NHLRC1 DEFB4A PARD6G FXYD7 UGT1A8 ECEL1 STX19 NUMA1 MRPS17 MINPP1 MLC1 PKMYT1 IFNA2 ZG16B
Column: mmc3.xlsx-Figure_S1D-Unnamed_13; mmc3.xlsx-Figure_S2B-Unnamed_17

Genes (39): GPLD1 GABBR2 PM20D1 HIC2 PKD1L1 PPARG IGF2 SLC30A2 BAMBI SNX31 SIGLEC5 SPINK1 UPK1A SLC1A6 EMX1 MAL KRT20 TESC PRAP1 SCNN1G PTN MYCN PSD2 SLC6A4 IGDCC3 PVALB HS3ST6 DHRS2 CCR7 B3GAT1 ADH6 SCNN1B IGFL1 GATA3 BHMT UPK3A SNAP91 INA UPK2
Column: mmc3.xlsx-Figure_S1D-Unnamed_15; mmc3.xlsx-Figure_S2B-Unnamed_35

Genes (381): ERICH1 ARL11 SUCLA2 URI1 SP140 ACTBL2 SREK1IP1 HPCAL4 DIMT1 MTNR1A IRF2 MCL1 PPWD1 ANKMY2 PDE8B RNF180 TYMP COL4A3 BHMT MPZ CTSK RABL2B B4GALT3 CLDN24 ADORA2B ABAT CDKN2AIP SNX31 CDK7 MAP3K1 ELAC2 PTCD2 RWDD4 CASP3 ITLN1 ARHGAP30 TMEM114 RPS23 UFSP2 HNRNPA1L2 CCDC110 MTX3 ACOT12 KLHDC7B NDUFAF2 TRIT1 ZNF596 RHBDD1 ADAMTS4 NUDT15 TRIM13 ZFYVE16 FNDC3A LRP2BP RGS7BP LRRC70 DEPDC1B MLNR PPOX ANKRD37 SNX13 IKBKB FCGR2C IL17REL ATF6 ATG10 FAT1 UHMK1 PMP22 CMYA5 POLK DHRS12 CD84 GTF2H2C DNER FCRLB CENPK DUX4 PPT1 PABPC4 TRIM23 GAPT SLC25A4 PMM2 KIF2A OR4F21 USP21 AP3M2 SOX4 SSBP2 NAIP CDADC1 SERF1A TBC1D26 OLFML2B SP140L DUSP12 LPAR6 IPO11 TMEM186 NT5C1A HDAC10 SLAMF1 CFAP96 F11 USP7 SCO2 PLK2 WDFY2 CRHBP RBFOX1 TRIM16 NKX6-3 SCAMP1 DOCK10 TAF3 NCOR1 ARSA SDHC CENPH TSTD1 OTP ANK1 CLDN22 SPHKAP FBXO36 AGR2 SH2D1B CHKB NEK3 ELOVL7 DHFR ZNF706 THBS4 SPATA4 KAT6A EBPL GPBP1 CARTPT RAB3C CYSLTR2 ZNF286A DDX4 PRPS1L1 TOMM40L IL6ST PIK3R1 SLC30A5 NIT1 TRIP12 TEKT3 LMF2 PCP4L1 PPIE BEND3 PABPC1 CD48 PID1 QRSL1 NR1I3 SETDB2 KPNA3 CAP1 FRG2 KGD4 HELT HMGCR KLHDC9 SBF1 RB1 FAM124A CDRT15 ANKRA2 IRS1 APOA2 TARS2 GATA3 TRAPPC11 ALG11 NLN CAB39L RCBTB2 UTP14C IQGAP2 CCNE1 TUBGCP6 HTR1A TM4SF20 MIOX PLXNB2 FAM151B VPS36 ZCCHC9 ITM2B NCAPH2 WDR41 HS3ST3B1 AGR3 CCDC70 FOXD1 KCNRG RPRD2 FCER1G ECM1 CD244 FBXW10B ZSWIM7 PDE4D ZBED4 INTS6 FAM149A BTF3 ZFP42 GOLPH3L TRABD ARSB CDRT4 PANX2 FBXO25 PDLIM3 AGA MAST4 E2F3 HTR2A ENC1 HSPA6 ATP7B TSEN2 BDP1 GPM6A AGFG1 FCGR3B FCRLA LHFPL2 NDUFS2 AGGF1 DEDD YWHAZ TTC19 SPZ1 HDAC9 SGTB NSA2 SLAMF6 HEYL TMEM171 ZBED3 MFSD2A KLKB1 UFC1 SHANK3 DLEU7 CWC27 COL4A4 DCTD FCGR2B AHR HEXB HOMER1 CCNB1 SLAMF7 ZSWIM6 ENSA TSPAN13 THSD1 ERCC8 ANKRD46 HORMAD1 CARHSP1 SLC19A3 MAPK12 MFF CKAP2 CIMAP1B HAPSTR1 IL31RA DMGDH ASB5 SYCE3 TRIML1 ALG12 WDR17 BZW2 SERINC5 GCNT4 COX10 TRIML2 MIER3 VEGFC RAD17 F2RL2 POC5 CTSS FRG1 C1orf226 FCGR2A MOV10L1 MCCC2 CYP4V2 AP3B1 TBCA CD180 ADAMTSL4 ARNT ANKRD31 OXCT2 NOS1AP BRD1 FCHO2 JMY F2RL1 WWC2 NEIL3 TLR3 CRELD2 SERPINE3 SLC38A9 USF1 RNASEH2B OCLN MSH3 ZNF366 ACR CCL20 SP110 PHF11 PLAT HS3ST3A1 BHMT2 STOX2 SNX25 NEK5 SERF1B MRPS27 SPRYD7 FAM169A SMN1 CCDC125 F2R MARVELD2 PFDN2 FCGR3A PPP6R2 PIM3 SREK1 MLC1 ANKRD34B S100Z F11R ITLN2 ADAMTS6 SUGT1 LY9 CKMT2 MED4 GFM2 ENPP6 METTL22 CDKAL1 UTP15 CPT1B MAPK8IP2 TAF9 MAPK11 BMP8B RCBTB1 TNPO1 SMN2 RASGRF2 ACSL1 TMEM174 SLC16A14 GTF2H2 SPCS3 NYAP2 MAP1B ING2 ADM2 ANKRD55 SV2C SORBS2
Column: mmc3.xlsx-Figure_S1D-Unnamed_17; mmc3.xlsx-Figure_S2B-Unnamed_21

Genes (93): CX3CL1 HDC BUB1 PIK3R1 PRKD1 FEN1 CCNB2 TSC22D3 TIMP3 LYPLA1 LMO3 GPX3 UBE2C RFC3 GRB2 PCNA FERMT2 PRIM1 DLGAP5 CHEK1 MAD2L1 KCNMA1 CDK1 NDC80 PTPRE MCM7 MMP23B UHRF1 SNX5 HSPA8 SMC2 MBNL2 UBE2T RFC4 MCM4 FHL1 ATAD2 CYFIP2 MTMR11 STMN1 RAD51AP1 ANXA2 PTTG1 IGFBP5 CCNA2 TGFA NOTCH1 POLE2 ANLN CNN1 TFDP1 SERPING1 PPP1R13B VRK1 PLEKHB2 AURKB CCND2 EZH2 IGF1 ZMAT3 NUSAP1 PRC1 CRYAB CCNE1 KIF23 RRM2 MAP2K1 ANXA8 LPP SORBS1 CTSF PEG3 RACGAP1 TBL1X ASPM ACTA2 CDKN3 PPP1CA TPX2 COL14A1 CKS1B AURKA TTK NME1 PDGFRA HMMR CSRP1 EXO1 CCNE2 CA9 NUPR1 CKAP2 MCL1
Column: mmc3.xlsx-Figure_S1D-Unnamed_19; mmc3.xlsx-Figure_S2B-Unnamed_11

Genes (70): SLC2A4 ACTC1 ADCY5 TCEAL2 GSTM5 MRGPRF ACTG2 CHRDL1 COLEC12 SGCD FGF7 COMP AOX1 PI16 PLN DACT3 ADH1B FNDC1 PLA2G2D PSD HSPB7 ABI3BP C7 ADAM33 PDZRN4 P2RX1 OMD ZEB2 MYOCD DES DPT SPON1 SFRP2 MYH11 CILP BLK LMOD1 PRELP MS4A1 NCAM1 HAND2 PTGIS SYNPO2 CSDC2 ELN SFRP4 SGCA CASQ2 HSPB6 GATA5 SYNM OGN ATP1A2 SMOC2 CNN1 PLA2G5 CHRDL2 SORBS1 CCL19 PCP4 PGM5 PDLIM3 LMO3 ZEB1 PRUNE2 THBS4 CPXM2 IGF1 NEGR1 MFAP4
Column: mmc3.xlsx-Figure_S1D-Unnamed_21; mmc3.xlsx-Figure_S2B-Unnamed_23

Genes (18): HTT PPARG STAT3 STAT1 MYC TP53 AHR SPDEF PPARA SMARCA4 SREBF2 SMAD7 NFKB1 SMAD3 SRF HDAC1 TRIM24 PGR
Column: mmc3.xlsx-Figure_S1D-Unnamed_23; mmc3.xlsx-Figure_S2B-Unnamed_33

Genes (36): KRT20 IGFBP6 GDF15 CYP4B1 ACADM MMP9 SOCS3 CAV1 JUN IL6 ACOX1 RARRES2 CES1 SCNN1G PEPD COL1A1 PC PPARG CEBPA TBXAS1 SDC1 IGFBP3 IGFBP5 CEBPB ACAA1 ACTA2 TCF4 ELOVL6 HES1 TPM2 SERPINA1 MGST1 ACSL1 VIM COL1A2 KRT18
Column: mmc3.xlsx-Figure_S1D-Unnamed_25; mmc3.xlsx-Figure_S2B-Unnamed_25

Genes (36): SOX4 SUCLA2 NUDT15 TRIM13 CAB39L ARL11 RCBTB1 MBOAT1 KPNA3 MLNR INTS6 WDFY2 LRCH1 DHRS12 MED4 RNASEH2B SPRYD7 DLEU7 RCBTB2 ESD SERPINE3 CDADC1 LPAR6 SETDB2 RB1 ITM2B E2F3 ID4 EBPL FNDC3A HTR2A PHF11 KCNRG CYSLTR2 CDKAL1 FAM124A
Column: mmc3.xlsx-Figure_S1D-Unnamed_27; mmc3.xlsx-Figure_S2B-Unnamed_19

Genes (18): SPDEF TP53 NFE2L2 HEY2 AHR SMAD7 MYC RB1 CDKN2A MYOCD SMARCB1 MYCN SRF FOXM1 TBX2 E2F2 TCF3 HTT
Column: mmc3.xlsx-Figure_S1D-Unnamed_29; mmc3.xlsx-Figure_S2B-Unnamed_29

Genes (19): NCOR1 RELA TP63 HDAC1 PIAS4 SP1 GATA3 IRF3 IRF7 STAT1 NFKB1 MEOX2 JUN SPDEF TRIM24 KLF2 STAT3 HIF1A PPARA
Column: mmc3.xlsx-Figure_S1D-Unnamed_31; mmc3.xlsx-Figure_S2B-Unnamed_27

Genes (117): CTHRC1 CPSF6 FBXO43 COX6C NADSYN1 KRTAP5-10 SPAG1 NR1I3 DPYS PPOX UFC1 RIMS2 FCRLA FCGR3A FCGR2B RAP1B DEFB108B FCGR2A FRS2 CCT2 KCNMB4 UBR5 CDKN2A YEATS4 FCRLB ABRA DCAF13 FGF19 ITLN2 FCGR2C HSPA6 ATP6V1C1 CNOT2 KRTAP5-8 B4GALT3 NCALD ARHGAP30 ATF6 PFDN2 MPZ SLC35E3 BAALC TMEM74 PCP4L1 NDUFS2 SLAMF7 ANO1 ANGPT1 CD84 CTTN USP21 EIF3E OLFML2B SLAMF1 LY9 RAB3IP PABPC1 TOMM40L ANKRD46 LYZ FGF4 SHANK2 USF1 ZFPM2 FADD CD48 MDM2 NUP107 ADAMTS4 KLHDC9 SDHC BEST3 PKHD1L1 CD244 RNF19A CCND1 CPM RRM2B VPS13B TRHR FCGR3B RGS22 DEDD LRRC10 F11R KRTAP5-11 KRTAP5-7 SLC25A32 TSTD1 ZNF706 PPARG SH2D1B ODF1 NOS1AP NUDCD1 RSPO2 AZIN1 APOA2 DUSP12 OXR1 ITLN1 NIT1 SNX31 KRTAP5-9 POLR2K GRHL2 DHCR7 KLF10 YWHAZ LRP12 FGF3 PPFIA1 C1orf226 FZD6 CDKN2B FCER1G ENY2
Column: mmc3.xlsx-Figure_S1D-Unnamed_33; mmc3.xlsx-Figure_S2B-Unnamed_15

Genes (93): ZNF385B ENHO RASL10B DACH1 VSIG8 COBL SLCO5A1 OGDHL FSD1 BRSK1 GNG4 CNIH2 PCYT1B ASPNAT FGF9 VWA5B2 SLC38A3 SCG2 MAGED4B COL11A2 KCNH2 BRSK2 YBX2 SPSB4 STAC2 SNAI1 CRMP1 SOX2 DPF1 DLX5 SYP NOTUM DUSP15 CELF4 COL2A1 TMEM59L JPH3 TUBB2B HOXC10 RND2 ECEL1 LHX2 TWIST1 SLC30A3 HUNK SYN2 KIF1A CDH12 MSI1 ADD2 ENO2 DLX4 PPM1E SNAP25 CLGN KCNN1 EFR3B SV2A ART5 NRCAM RHBDL3 CHGB NKAIN1 CHRNB2 RIMS4 SDK2 TEKT2 IGF2BP1 CNTNAP2 IGLON5 CNTFR HES6 KCNA6 TMSB15A LTK SCN4A SCML2 RELN BEX1 DLL3 COCH UCHL1 PLEKHG4B DIRAS1 KCNH3 GFRA3 APLP1 KCNH8 RNF182 KIF5A ZCCHC12 PEG10 ADAMTS18
Column: mmc3.xlsx-Figure_S1D-Unnamed_35; mmc3.xlsx-Figure_S2B-Unnamed_13

Genes (9): KRT6C KRT6A KRT5 CD44 KRT16 KRT14 KRT6B CDH3 KRT1
Column: mmc3.xlsx-Figure_S1D-Unnamed_37; mmc3.xlsx-Figure_S2B-Unnamed_9

Genes (39): PMAIP1 MYC CSTA LYN KIF23 S100A4 CCNB1 TNC KRT6A IGFBP3 SERPINB2 CD82 SH2B3 KRT6C PTHLH SERPINE1 PI3 CKS2 CCNA2 S100A8 TNFRSF10A HBEGF PLAU CDK6 KRT14 IGFBP6 IL1RAP F3 IL1B PTPN12 GFI1 ADA SFN PRNP XPC S100A7 ITGA3 RAC2 CCNG1
Column: mmc3.xlsx-Figure_S1D-Unnamed_39; mmc3.xlsx-Figure_S2B-Unnamed_7

Genes (90): CD38 IFNG GZMA RHCG S100A8 COL17A1 L1CAM MSLN PI3 SH2D5 PDZK1IP1 IDO1 NRG1 KLK11 SERPINB3 AHNAK2 S100A7 LGALS7 LILRA3 KRT5 CXCL10 SAA2 SERPINB2 CCL20 SYT12 CPA4 SPRR2A PCSK9 VSNL1 EREG LAMC2 DSC3 GSDMC KRT6B CXCL11 SPRR1B SERPINA1 KRT14 NOD2 PPP1R14C SPRR2D DSG3 CD274 SERPINB7 HMGA2 AREG KRT81 SAA1 TNC LAMA3 HEPHL1 MEFV MUC16 IGF2BP2 GBP5 CD44 SERPINA3 MT2A PTHLH PTPRZ1 IL20RB GABRP CXCL5 GBP6 RGS20 TMEM45A KRT6C F3 IL12RB1 SERPINB13 BARX2 TGFBI KRT6A TNIP3 CD109 ZBED2 GNLY DHRS9 CDSN PDCD1LG2 FGFBP1 CDA KLK10 CDH3 TGM1 CXCL9 TM4SF19 SERPINB4 KRT16 IL12RB2
Column: mmc3.xlsx-Figure_S1D-Unnamed_41; mmc3.xlsx-Figure_S2B-Unnamed_5

Genes (44): GATA3 BICDL1 EOGT CD247 TRAF2 FOXA1 ANPEP SIRT6 RPL9 TFCP2L1 EMX1 GPX2 KIR3DL1 GSR BDNF KRT14 CTNNB1 EBI3 FZD9 KRT5 RPAP1 GGT7 CDK1 PPP2R5A SOX2 GCLM MITF GLS CD44 PRDX1 KIFC2 ICAM1 QARS1 IL15RA CBS PSAT1 GPX1 GCLC GAD2 HS3ST6 PLOD2 SALL4 GPX4 TRAF6
Column: mmc8.xlsx-Table_S5B-Table_S5_Identification_of_biomarkers_for_predicting_the_NAC_response_Related_to_Figure_2
Caption: We subsequently validated the expression of these putative biomarkers (**Table S5**)  Table S5. Identification of biomarkers for predicting the NAC response, related to Figure 2(A) Leading-edge genes characterizing the NAC response in the AMC cohort. List of leading-edge genes enriched in the NAC nonresponse group (upper table) and the NAC response group (lower table) in GSEA of the AMC discovery cohort using a different source of gene set libraries. (B) Quantitative PCR analysis of biomarkers for predicting the NAC response. Fold changes and p values of quantitative PCR (qPCR) analyses are presented based on the expression of each gene presented as the δCt (dCt) value or percentage of β2-microglobulin (B2M). The bubble pot results are shown in Figure 2B. Right shows the representative qPCR results for validating expression of a subset of biomarker genes in the AMC validation cohort (NR n = 17, R n = 19). Expression is presented as the percentage relative to human B2M expression. Quantitative results are represented as dot plots of mean ± SEM; ∗p < 0.05, ∗∗p < 0.01, ∗∗∗p < 0.001, unpaired Student’s t test. The exact p values and numbers of replicates are specified in Data S2

Paper: PMC10591055
